Gene lists read by software from the paper's tables and supplementary files (Rummagene). Names were converted to human gene symbols, whatever the organism studied; row order is not kept.

Genes (123): ABCA13, AMOTL2, ARHGAP40, ASXL3, ATG9B, AUTS2, BIN2, BMP7, BMX, CARD14, CC2D1A, CCDC110, CCDC116, CCDC61, CD99L2, CDK19, CDK8, CELF3, CFAP100, CHD4, CNMD, CNTRL, COL20A1, CORO6, CXXC1, CYFIP1, DNAH2, DNMT3L, DTL, DUSP26, ENO4, EP400, ERN1, FDFT1, FGFR2, FOXM1, FOXP2, GEMIN8, GOLGA6L1, GOLGA6L22, GOLGA6L24, GOLGA6L25, GOLGA6L26, GOLGA6L6, GRIPAP1, HAND1, HDAC5, HECTD4, HHAT, IFFO1, IL16, INTS7, KANSL1, KDM6B, KIF1A, KMT2D, KRT3, MAN2B1, MAP2, MCM4, MDH1B, MED12, MED15, MLXIPL, MOB1A, MTSS2, MUSK, NALCN, NAPRT, NCOR2, NFYA, NLRC3, NOX3, NTHL1, NUB1, NUSAP1, OPN1SW, OR4D9, OTOG, OXSR1, PCARE, PLCG1, PUM2, RALGPS1, RBCK1, RHO, RILPL1, RNF157, RNF167, SATB1, SCART1, SDR42E2, SIX6, SLC35H1, SMARCA4, SMARCAL1, SOX13, SOX5, SP2, SRGAP3, SRRM2, STK39, SYCP3, TCP10L, TLE1, TLE2, TLE3, TLE5, TMEM138, TRDN, TRIM2, TRIO, UBE4B, UBR4, UMAD1, UNC13B, USP26, USP30, VIPR1, WRAP53, XPO6, XRN2, YLPM1
Column: media-3.xlsx-2023-06-23_Supplemental_Table_1-ensembl_ID
Caption: human genes are annotated to have ≥3×CAG at splice acceptor sites (Supp. Fig. 1A, **Supplemental Table 1**)

Genes (120): ABCA13, AMOTL2, ARHGAP40, ASXL3, ATG9B, AUTS2, BIN2, BMP7, BMX, CARD14, CC2D1A, CCDC110, CCDC116, CCDC61, CD99L2, CDK19, CDK8, CELF3, CFAP100, CHD4, CNMD, CNTRL, COL20A1, CORO6, CXXC1, CYFIP1, DNAH2, DNMT3L, DTL, DUSP26, ENO4, EP400, ERN1, FDFT1, FGFR2, FOXM1, FOXP2, GEMIN8, GOLGA6L1, GOLGA6L22, GOLGA6L6, GRIPAP1, HAND1, HDAC5, HECTD4, HHAT, IFFO1, IL16, INTS7, KANSL1, KDM6B, KIF1A, KMT2D, KRT3, MAN2B1, MAP2, MCM4, MDH1B, MED12, MED15, MLXIPL, MOB1A, MTSS2, MUSK, NALCN, NAPRT, NCOR2, NFYA, NLRC3, NOX3, NTHL1, NUB1, NUSAP1, OPN1SW, OR4D9, OTOG, OXSR1, PCARE, PLCG1, PUM2, RALGPS1, RBCK1, RHO, RILPL1, RNF157, RNF167, SATB1, SCART1, SDR42E2, SIX6, SLC35H1, SMARCA4, SMARCAL1, SOX13, SOX5, SP2, SRGAP3, SRRM2, STK39, SYCP3, TCP10L, TLE1, TLE2, TLE3, TLE5, TMEM138, TRDN, TRIM2, TRIO, UBE4B, UBR4, UMAD1, UNC13B, USP26, USP30, VIPR1, WRAP53, XPO6, XRN2, YLPM1
Column: media-3.xlsx-2023-06-23_Supplemental_Table_1-gene_name
Caption: human genes are annotated to have ≥3×CAG at splice acceptor sites (Supp. Fig. 1A, **Supplemental Table 1**)

Paper: PMC10614865
